Paper: PMC11822203
Source: Rummagene, which extracts columns of genes from supplementary tables. Genes are given as human symbols even where the study used another organism, and not in the table's order.

Column: 41536_2025_397_MOESM1_ESM.pdf-10-IL-4
Genes (5): IL10 IL5 IL6 IL7 IL9

Column: 41536_2025_397_MOESM1_ESM.pdf-10-LIF
Genes (6): CALCA CCL2 CXCL10 IL13 IL15 IL17A
